Paper: PMC8254727
Gene lists read by software from the paper's tables and supplementary files (Rummagene). Names were converted to human gene symbols, whatever the organism studied; row order is not kept.

Column: 11064_2021_3348_MOESM2_ESM.xlsx-Differntial_Proteins-Unnamed_3
Caption: Supplementary file2 (XLSX 106 kb)
Genes (528): WRNIP1 PHLDB1 PLAUR LIMA1 ABHD16A ZYG11B STAU1 TXN PLP1 HINT1 PLBD2 LHPP UCK2 SF3B4 NCKAP1 PPM1A SPARC NUDT21 CANX RNH1 CCDC91 MED24 SUOX RFX1 SPINT1 RPL7A RPL4 CUL3 PSAP PRMT3 ARPC1A MYDGF SELENOF LRBA RPL13 ISLR AAAS FUT8 ARIH1 UTP15 SERPINH1 IFT74 CHAF1B DBT CDK4 POLE BAG2 USP14 EFEMP2 FBXO21 SF3B6 HSPBAP1 ATP6AP1 GGCX EIF3M RPRD1B GLB1 PRPS1 SAP18 UQCRC1 PRPF19 CPSF7 DIS3 SH3BGRL3 SMG1 POLR2E HOOK3 DIAPH3 HACL2 TBL1X ASAH1 CYB5A CYC1 PEBP1 SEPTIN10 THOC5 PTPN1 RPLP0 ROCK1 CNOT7 RRM2 C19orf25 MRPS25 CALCOCO1 SMARCE1 IMPDH2 KIF22 CORO1C SLC12A7 CHCHD3 FXN ITPR3 RAB32 RPL8 MAPK1 RPS9 IPO7 ITGA11 RAB21 PCYOX1L GNB2 GDI2 THOC2 CBX1 COPS3 VASN YWHAZ ANXA1 ESD PRKAB1 TSR1 ACTG1 MRPL41 GNB1 NEDD4L PIN4 DEGS1 ASCC3 NEFL HSPE1 ADH5 PPM1G DDRGK1 PPP3R1 ICAM1 POFUT1 GORAB GLUL YWHAG RFC5 RAB3A RPS8 MRPL40 LMAN1 HEXB PRPSAP2 SLC38A2 LDLR POGLUT1 GPC1 CDH3 SPTLC2 STRN4 SERINC1 UBE3A STAT2 MSRA CYB5B PSMA6 CLIC4 SYNM STXBP2 BLVRB EPHA2 AGAP1 GFM1 PSMB4 PPP1R8 IK PIR AQR IL1RN SLC16A1 RABGGTB CAPN2 TGFB1I1 DENR STXBP1 DNAJC8 GNAI2 NDUFA9 NEO1 CLU GCLM TRIP10 CTSF DOCK1 FH DPYSL3 MIA3 MT-ND1 SBNO1 PPP1R7 TSLIG3A MACROH2A1 WDR12 LZTFL1 OSBPL3 ALDH9A1 TTC33 RPL14 ATP11C IRS1 LMNA KHDRBS3 SCRIB COPS5 DDA1 PTPN11 MAN1A2 KIFAP3 LMAN2 LAMC1 EIF2B4 GTF2B BYSL IRGQ PON2 FAM50A KPNA2 MPI CTSD CCND1 SON AGPAT3 YKT6 PDCD6 DIS3L2 NAGA EIF2AK2 PPP1R10 COX17 RPS15A DUT SUCLG2 AGO2 UBXN7 CEP170 RPL18 EEF1A1 PSMB7 INTS4 VLDLR PEX5 ACOT2 C11orf58 MFGE8 RPA1 GOT1 NUCKS1 GSTP1 SAP30BP ECHS1 FBLN1 NIT2 MOGS PITPNB CPSF2 VPS37B PIK3C3 TAX1BP3 TMTC3 ECSIT COPS6 ACADVL RPL28 PNKP ADD1 MYH9 ANKRD13A PRRC2C XPOT TBC1D10A ATP1B3 PAPSS1 NARS1 PRPF38A NOTCH2 IARS2 PLOD3 MAP2K2 OTUD6B ACADM TCF12 SNX7 CAMK2A MTOR PARK7 LYAR NDUFA13 THUMPD1 RPL10 VPS52 HSPB8 INTS6 CACYBP DCPS MCU RAB31 TOR1AIP2 TRIP13 CAMK2G HAUS8 VPS35L CADM1 PLPBP HNRNPUL2 PTGS1 RPL12 ISOC1 PGLS HSDL2 PPIF EEF1E1 FUCA1 COMMD8 STAT3 WAPL KHDRBS1 PPT1 CAPG LSM8 BCAT2 CA3 GPC6 NEU1 HMGCS1 CHP1 LMNB1 METTL1 TMEM43 CAMK2B RPAP3 ESYT2 LEMD2 HBB GEMIN5 SNX2 CBR3 TCEA1 UNC119B LRCH1 DNAJC10 NSA2 ARHGEF2 EXOSC8 RARS1 SUPT6H RIOX2 XAB2 PGK1 GFM2 AKR1B1 INTS5 SARS2 STOML2 HDAC6 NDUFA5 ARPC4 PPP1R13L PDS5A METTL16 HLA-A MPP7 LAMP1 RRS1 SIRT1 RIC8A COL3A1 GIGYF2 EXOSC4 SERPINE1 NUP133 PRPF40A EFHD2 CCDC6 IRF6 RAB18 EIF2S3 NEXN PARD3 HADH MAP1A PGAM1 FTL VPS26A PPP2R5A RPRD1A TEX10 CFL1 CNOT9 OSTF1 MRPL12 CDAN1 MYO1E FAHD2B KIDINS220 GTF2I WASHC1 UBR1 EMC4 SYN1 PRPF31 AK4 NUCB2 SQLE SUN1 ERAP1 SNCA SNRPD1 SHTN1 LAMB1 TMED10 INPPL1 TUBB YTHDC2 WDR6 RPL18A CCDC93 RAB10 HSPH1 SNRPD3 RPS6 THTPA SNAPIN STAM STMN1 RPS21 EIF4B DNTTIP2 HACL1 PDAP1 HSPA8 SRSF6 PCNA SDCBP DPP7 VCPIP1 PPP1R9B PPM1F CLIC1 POLA2 RNF114 HSPA5 UBE2L3 IRF2BPL ARFGAP2 GFPT1 SYT1 ARG2 CYRIB GLUD1 MMP14 DDX18 PPWD1 FAM114A2 YWHAQ STXBP3 INTS3 CCDC102A HIP1 MTAP RIPOR1 EMC2 UBE2I TBCA ALDH6A1 ACAT2 EIF5A FHL1 CSRP1 NEK7 PPIG LRRC8A NUP107 GTF2H4 CISD2 NT5C2 LRCH3 GOSR1 CTDSPL2 AIDA EIF3E SNX4 NAP1L4 SYNE2 SOD2 RPL31 CKAP2 BCAS2 NF1 WDHD1 LTA4H VPS29 IGBP1 NOL3 EXT2 IPO13 GNL3L NDUFA10 PSMD13 PPIB TOR1AIP1 PBRM1 CPSF3 CPT1A EMC3 GALNT7 DLST PSMD7 CDC34 DYNC1H1 BNIP1 CXXC1 MOG ARMC8 TALDO1 RANBP9 SDE2 SMUG1 FAM91A1 PDCD11 NAA25 PKM GPX4 NHLRC2 IFRD1 PAK4 TSNAX GZMB SHC1 CPSF1 ERLIN2 SDF2L1 TMEM120A DHODH ANLN SPECC1

Column: 11064_2021_3348_MOESM3_ESM.xlsx-CLO12_upsteram-Comparison_Clozapine_12h_vs_Control_12h
Caption: Supplementary file3 (XLSX 417 kb)
Genes (351): CCNE1 MDC1 NET1 CAPN1 CDKN2B SHC1 CAPNS1 NGFR ITGA11 HLTF TNFRSF1B PLCL1 DAB2IP NEO1 FGF21 TSC22D1 SLC6A2 BAG6 GLIS2 ENTPD2 LARP1 KRAS RBL1 PRKCG INSR FLT1 KAT5 EIF3I ORC2 CASP14 TIAL1 FOXK2 LUM HDGF BGN SH3KBP1 ALKBH5 TJP1 TSN DYNLRB1 ZNF282 CSNK1E COMT CLEC11A MYCN CNGA3 PSEN1 OPRD1 FN1 USP2 PIK3CA IREB2 RECQL MAPT SYVN1 ADARB1 RNF111 TFE3 HNRNPC MAP2K7 DICER1 CEBPA JUN CDKN2A NDUFAF3 TIMP2 MACROH2A1 S100P FOXN2 GDF10 PHF21A WNK1 CKAP5 ESR1 PRDM16 CNGB3 ADAM10 SRF BDNF LOXL2 PAIP2 DLX1 EGR1 HTT PDX1 ATM CTNNB1 ITGAV KDR ABL2 SVIL NTRK3 DLC1 CCL1 E2F4 PDCL HGF DOHH ZNF652 POLG HNF4A EIF4G2 FGFR4 ERBIN ERBB2 PAX3 IL15 PLAA NFKBIA AIF1 CERS3 AP3B1 OGA VEGFA EPHB4 LEPR GSK3A CHEK1 TNF TTN RICTOR GABBR2 MAP4K4 RB1CC1 MEMO1 AGER BRD2 STRAP RHOJ E2F5 DNAJB6 CXCL8 FTMT LIPA XDH MECP2 ADAM12 UTRN SLC2A1 DNAH8 NTRK2 USP37 BCKDK NF2 KLF7 UBE3A ZFYVE16 MTPN MEOX2 RET TADA3 HOXD10 RLIM FLCN HBB SNRK RHOA F3 MAL LRP2 APP RAC2 EPM2A CCN2 FGFR1 YBX3 CEBPB NEFH BACE1 PROC TGFB1 MAFF NFE2L2 CDKN1A TNFRSF8 VHL NSD1 MITF EPHB1 CSF2 RBBP5 LEP PRKG1 NME1 IGF1 SART1 MECOM SLC9A1 PTK6 NHLRC1 ITGB4 RETN RAB7B OSM GPR39 CTBP2 SP3 NDUFV1 PTEN PTGES3 NKX2-1 BMPR1A GLRX3 RGS4 ERBB3 NUAK1 RILP CCN5 IGF2 RANBP9 SATB1 CLCN5 ITGB3 UGT8 RUNX2 GNG13 FOS CNBP TIMP4 RTP1 NPAS4 SPZ1 F2 MIA FOSL1 PRCC GH1 LRP8 PRSS3 TFEB MYC DYSF SNCA GNG7 CDKN1B SLC18A2 ING2 ERG ZBED1 NR3C1 TRIM24 SOX10 MLH1 CERS6 ENTPD1 SCGB3A2 MYO5A E2F6 CLIP1 MDK TSC1 KDM5B VWF SLC5A5 MYH10 SP1 SNW1 ZNF496 TNFSF11 STK16 RTN4 CERS5 MALSU1 ADORA2A HIF1A ATR PLCL2 EPO EGF CERS2 E2F2 LPA PTGS2 CNP MRPL14 TAC4 PPP3CA KDM4A EGFR ASCL2 BCL11A VIPAS39 FGF10 NFATC4 KLF3 RHO CYBA GIPC1 SPRY2 TP53INP1 TP53 ZMIZ1 TIA1 NPC1 SOX8 NRL RARB VLDLR NBN PAK1 FTH1 CERS4 KDM3A DLX4 NOS3 CD5 PGR BRCA2 CCNA2 ABCB4 USF2 PCM1 PML ATP7A EIF3A CR1 AKT1 NR5A1 RRP1B MRPL12 OPRM1 ZNF451 SCUBE3 JUNB PTGDS SERPINH1 TRRAP CD40LG LCP2 CD28 CD226 ABCB7 MYRF RPS6KB1 CCL2 FBLN2 TGFBR2 HSP90AA1 GAB2 EPAS1 BRCA1 MKNK1 HSF2 KLF2 FMR1 PRL RECQL4 LGALS3BP OCLN HRAS RUVBL2

Column: 11064_2021_3348_MOESM3_ESM.xlsx-CLO24_upstream-Comparison_Clozapine_24h_vs_Control_24h
Caption: Supplementary file3 (XLSX 417 kb)
Genes (230): RPTOR SKI NFIX JUNB RB1CC1 P2RY2 TGFA PDPK1 TADA3 FOXN2 EIF3I H3C14 EDNRA FBXW7 UTRN FGFR4 COL6A1 E2F4 SATB1 LPA PTGFR LTBP1 GDF10 RHOA ZNF282 NME1 TGFB1 CEBPB DAG1 PDE3B GIPC1 ELK3 PTGS2 CDK5 NET1 ATP2A2 RAB7B ERBIN EIF2AK4 KDM3A LEPR SUMO1 HDC FLI1 FGFR1 RECQL4 RHOJ KLF7 NOTCH4 ADAM10 RICTOR ACVR1B KLF13 PAPOLA DYRK1A CXCR2 RB1 PLCG1 NDUFAF3 UCP1 HRAS NUCLEOLIN ZFPM1 SOX10 BCL11A SVIL CXCL12 IGFBP5 UGT8 VLDLR PHF21A HNRNPAB BID NKX2-1 RUNX2 NFE2 SMARCE1 PGF ZMIZ1 YAP1 INHBB PRCC XPA RLIM PIAS4 SOX8 RNF111 HOXD10 ARNT SP100 RND3 NT5E TIA1 STOX1 PTEN SNW1 CXCL2 FOXG1 ACE2 DIAPH1 HLTF HOXD3 BACH1 RIPK4 SV2A DAXX AKT1 SMURF2 E2F6 REL S100P DLC1 ENTPD1 NPC2 BCR DLX4 ATP7A CEBPG PPARD ZFYVE16 ORC2 CDKN1A UBE2I EPHB1 MAFF HNRNPD SMYD3 BAG6 TMSB4X ACVR1C PITPNA TGFBR3 TP53 ITGA3 NFE2L2 SP1 PTGES3 LRPAP1 CBX2 ENTPD2 TGFB1I1 HNRNPC ADAM12 BGN SV2B WNK1 WDTC1 ZNF202 EIF4G2 FTH1 SART1 SLC2A1 HDAC6 GSK3A ZNF496 FOXK2 KLF2 NKX2-2 USP2 SH3KBP1 SMARCA4 CTBP2 NSD1 BARX2 ESR1 ZNF451 WWTR1 GATA2 CKAP5 CYBA NCF1 DLX1 SLC5A5 SERPINH1 CCL1 TIAL1 MTA2 HDGF STRAP HNRNPU ING2 BACE1 PPBP MYCN TFEB XIAP MAFK HNF4A KLF10 SP2 ITGA1 DYNLRB1 ASCL2 E2F5 CSNK1E C1QA BRCA1 RBBP5 FOXD1 TFE3 ITGB6 PDZK1IP1 E2F3 CDKN2B STK16 SMAD6 SCUBE3 PML PRDM16 HBB RECQL SLC13A1 SUV39H1 KLF3 BRCA2 ODC1 SCGB3A2 MYRF MECOM MEMO1 FLCN IGF1 ACE NR3C1 BCKDK TSC22D1 FBN1 GLIS2 UBE3A SPTLC1

Column: 11064_2021_3348_MOESM3_ESM.xlsx-HAL12_upstream-Comparison_Haloperidol_12h_vs_Control_12h
Caption: Supplementary file3 (XLSX 417 kb)
Genes (562): MYH10 GPC3 FOS TXN EGR1 RPLP0 XPO1 SHC1 ICMT RBCK1 S1PR1 NCEH1 CD226 NUAK1 RHOA LGALS3 PLSCR1 PLAU EWSR1 HLTF RNF187 ESR1 DACT3 BGN APAF1 SRPK2 GLIS2 POMC IGFBP5 IFNG PSMD14 FGB IL20RA CDKN1B RAB4A CFTR ANGPT2 AGER EIF2AK3 DLC1 TNFRSF1A SLC37A4 HBB IL12A GPR4 ADARB1 PMM2 DYNLRB1 APOA1 PSEN1 DNAH8 ACKR2 C5 NCK1 OCLN CINP RUNX2 NDUFAF3 RRAD GLRX PACS2 GTF2I NFE2L2 S100P NFYA CXCR1 SLC25A4 MCL1 CASP14 ATE1 TGFBR2 CCN6 E2F3 TCOF1 MYCN ATP8A2 MYOC TJP1 IL27 HTT PRNP RRP1B VEGFD BPI CD5 SLC6A2 USE1 FOXO1 EGFL7 CTSA URGCP IRF2 MKNK1 TSPO NME1 PES1 PDE3A ZMIZ1 COL18A1 CEBPA KDM4A PNPLA8 SCGB3A2 NFIX IGFBP7 PCBP2 COL4A3 LAMB2 CCL7 HSPB2 TMEM8B CAPNS1 SFTPA2 CDH1 RNASEL KLF4 YWHAB ITGB1 APP TOB2 NSD3 SPHK1 PDPK1 FGFR2 WFDC1 MAT2B ECT2 HIF1A CCN4 TXNIP BAD PTTG1IP PXN TACSTD2 KRIT1 TSC2 FOSB ENTPD2 FADD DGKE MEOX2 BRCA2 NFKBIA H1-1 PRSS3 SERTAD1 ABL2 PTGER2 NUBPL VEGFA EDN1 CCL15 EGFR RCE1 MCF2L NCF2 GTF2IRD1 PNPLA2 SLC22A2 SF1 MYADM KCNK2 PRKCA AGTR1 FGFR4 SOD1 SERPINF1 RB1CC1 SEPTIN9 SUMO3 ACVR1C H6PD PIWIL2 SNCA DCN TGFB1 IL24 MSC BECN1 CCNDBP1 CHGA UBA1 SNRK MAPT CCDC80 MFGE8 MAP3K1 MCF2 PLIN5 L1CAM LPL NRF1 NPC1 GRN DPH1 THBS4 TOP1 SNW1 TSC22D3 SNIP1 ATXN3 FMR1 PTGDS GTF2F2 DDB2 WFS1 RFX1 BCL3 MTTP TERF2 PRDX4 DST ID1 JUN SFTPC NLRP2 CTNNAL1 FEV PRKCB SULF1 GSK3A OSM HAO1 LRP8 PRDM16 PARK7 BTG2 IL1A VHL PTOV1 DAPK3 A2M SUB1 TBXA2R SP1 IL5 IL3 CD40 RBBP8 ANGPT1 AKT1 SRI GNAI2 WNT7B XIAP FOXA2 CHFR CCNK SPP1 ERBB2 PIK3CA CALCA INSR CLDN7 KCNJ12 SNRPE PRKG1 G6PC1 AR SP3 DICER1 SIX3 RAB1B SP2 CDH13 CSNK2B DNAJB4 TNF ATAD2 RAC3 PKM MAOA USF2 FN1 WT1 OPRD1 NCF1 TAOK2 PPARGC1B HSPB6 ACKR3 RNF111 SLC22A1 FOXK2 HSPA5 SP4 KHDRBS1 PTPRF MMP9 ARHGEF2 SERPINB7 ADRA2B LPA ATP2B2 GTPBP4 TTN TRIB1 SLPI PDIA6 HRAS TERT ABCA1 IL26 DDX3X XDH UBTF WNT5B STK16 MIF MSH2 CSNK1E TFPI2 USP2 EIF3I RETN IGF1 KDM5B DYRK1A MTM1 GRM5 PSMD10 AKR1B1 KRAS TIMP4 E2F4 GLI1 RALGDS CDC25B RIGI HSPB3 MAPKAPK2 DLX1 STX2 IGFBP3 PLAT MED15 HGF ERBIN UACA CUL4A MYD88 LCAT GPX1 PTPN2 IFNB1 SUMO2 ETS1 YBX3 PMS2 SLC52A1 SCD TSC22D1 TGFA CD40LG BDNF CCL2 BAG6 ATF6B SAV1 TAT MAP2K7 EIF4E IRF1 CTLA4 HNRNPA1 MYBL2 ZBED1 ATP2A1 CLDN2 INS EGR3 SREBF1 F2 NGFR ADCY2 PTH EIF2S1 ZMIZ2 DAB2 GCK DYRK1B VCAM1 XBP1 SERPINH1 MPZ IL32 APOE EBI3 IFNAR1 SP100 MIA NOP58 KDELR1 RBL2 HOXB13 IQGAP2 PPIG ING2 RAP1GAP PRKCD BRD2 RPRD1B PAK1 TFE3 E2F1 CYP1A1 PAF1 EIF2B1 AHCY U2AF2 COL10A1 HDGF FGF1 PDK4 MYC KLF8 CYP2C9 PRKCG PLAC1 FOXO3 PTPRU PRKCH ERN2 LEP CDKN1A ROCK1 CDH16 ILKAP VCAN SCAP TFF2 CAPN1 TP53 HBP1 MVP STAT3 IRS1 FLCN PPP1R1A GPBAR1 KRT5 NRL MTOR IL12B KDM3A CEL REL RET ITGA11 AIF1 ERG PIK3R1 P2RY2 CFL1 EIF4H NFKB2 NOXO1 SOX17 VENTX VCP DAXX OPRM1 GPER1 EPAS1 ZNF451 NET1 SH3KBP1 CTNNBIP1 CYB5R4 BCAR3 STRAP PML BAG1 RBM14 OBP2B ESRRG TNFRSF1B PDCD1 EDEM1 FBXO4 VTCN1 PROC HOXD10 DEPTOR FOXO4 NASP WNK1 SIRT1 MUC1 GJA1 MLH1 PRCC ZIC1 KRT10 KLHL2 ILK TLCD3A AKAP12 GDF10 MITF ARAF CAV1 CDC27 CTH ARF1 OTUD7B NLRX1 PSAP STC1 CALCOCO1 ATF6 CCN2 RPS6KB1 AZGP1 IVNS1ABP IQGAP1 ARHGEF1 FLOT1 LDLR NDUFV1 MECP2 CNGB3 NCOA1 POU2F1 ETV5 CDK20 CD2 BCLAF1 IFI16 LMNB1 ZFYVE16 AVP NUP133 JAK1 PAX3 ISX FBXO31 SNAI2 VLDLR FUS RAC1 GIPC1 GPR132 CCN1 PLP2 CEBPB CYP3A4 FLI1 USF1 PPP1R15A ITGA5 KRT19 CYBA TEX11 MAP1B HDAC3 ELF4 HNF4A SMAD4 NHERF2 SENP6 FGF21

Column: 11064_2021_3348_MOESM3_ESM.xlsx-HAL24_upstream-Comparison_Haloperidol_24h_vs_Control_24h
Caption: Supplementary file3 (XLSX 417 kb)
Genes (243): BDNF OSM IL15 ERBB4 FBXW8 KLF10 BRCA2 ING2 NFYB LMTK3 ERBIN MAPT RPS6KB1 FOS CDKN1A TXN MYC PDX1 ZMIZ1 TNFRSF10A NTRK3 LEP THBS4 INS INHBB CSNK1E XPA TERT ENTPD2 WNK1 NR3C1 DLX1 NT5E RBMS3 PCK1 GAST FBN1 PDZK1IP1 SNTA1 NPAS4 INHA TGFBR2 ZBTB46 FOXK2 MECP2 TFPI PRSS3 EIF3I EDNRA FN1 ERP29 IL17A LGALS3 AR SOCS7 EGFR NEDD9 SUMO2 COPS5 PSEN1 MAP4K4 HDGF CRP RETN POFUT1 IGF2 GTF2IRD1 CHFR TNF PRKG1 HNF1B SREBF1 CMA1 FLCN CR1L HRAS ADRA1A CNTF GSK3A PLN CYP19A1 LRPAP1 UBA6 SNW1 RHOJ PITPNA STRAP RUNX1 HLTF ADD2 UTRN BRD2 CASP14 ZFYVE16 IL3 COL18A1 USF1 FLT1 BNIP3L CDH16 MYCBP RHEB BAG6 VEGFA CREB1 DLC1 CDKN1B FMR1 GIPC1 TGFB1 SLC6A2 SNCA PLIN1 HCAR1 CLCN5 KCNA3 PIWIL2 MYCL CIDEC DGAT1 E2F4 KDM3A ZNF451 GCK PML BOK TBPL1 CTNNB1 ADRA1D STK16 FGF21 WT1 BCL3 JUN XIAP PPARD DYNLRB1 FGF2 AGXT AGO2 P4HB SPTBN1 TFAM ACOX1 USF2 EDN1 AGTR1 BBC3 ABCC8 PPARG APP ANGPT2 SP100 MYH10 LPIN1 PHB2 ERBB2 HTT FOXM1 FAF2 SUMO3 RNF111 KCNJ11 FOXC2 LRP2 INSR NSD3 ITGB6 ESR1 HNF1A PTEN AGTR2 NEFH NR3C2 TFE3 TFEB NUBPL RPTOR RPS6KB2 PLIN5 GDF10 NUPR1 PIK3CA NET1 USP2 TSC22D1 PLSCR1 VLDLR LRRC4 ABCB7 RAP1GAP USP37 CEBPB BCAR3 NUP107 VAV1 CTTNBP2 STIP1 MRAS SERTAD1 GTF2H4 PHLPP2 TLCD3A MKNK1 PPARA HNF4A FUBP1 NCOA3 PRCC MYCN OGA IGFBP5 HGF KRAS VTN PTGS1 TP53 SERPINH1 ARNT NME1 SLC13A1 ATF3 SP2 OGT PLG MECOM P4HA1 DDIT3 IGFBP2 IGF1R KLF15 RCE1 STOX1 LMNB1 NFE2L2 DYSF E2F1 PPARGC1B PAPOLA RICTOR SPARC NPC2 CTSD

Column: 11064_2021_3348_MOESM3_ESM.xlsx-RIS12_upstream-Comparison_Risperidone_12h_vs_Control_12h
Caption: Supplementary file3 (XLSX 417 kb)
Genes (435): PSAP MAPK8IP1 EN1 S100P KRAS SP4 SNIP1 SUMO2 ISX IFI30 GIPC1 RRAD FKRP DYNLRB1 MCF2 BMPR1A CAPN1 SPI1 CDK20 PELP1 NCOA3 MFGE8 RPLP0 MAP3K1 ACVR1C FLCN DPH1 ARHGEF2 CELA1 NFIX ANPEP PTOV1 TFE3 ATE1 PRKD1 SUMO3 IGFBP5 FMR1 NOS3 ACP3 RAF1 EIF4E ERBIN DNAJB4 RNF187 AIF1 JUN URGCP PMS2 STUB1 MED15 DACT3 GHRH IGF1 LRP2 IQGAP2 MYD88 PTK6 SPZ1 GPBAR1 HGF GPC3 PIK3CA CEBPB FGF9 IFI16 CTNNBIP1 GNAI2 FGFR1 EN2 SNRPE VTCN1 PROC PRL CDH1 TRIM24 RTN4 ACVRL1 FBXW8 KDM5B OPRD1 FOLR1 CHUK TP53 PTGER2 RBCK1 CYP1A1 NSD3 F7 ACKR3 AZGP1 HLTF SPHK1 MAT2B NGFR ADCY2 SERPINH1 U2AF2 KRT10 FN1 E2F5 PTEN EWSR1 DPP4 DLC1 RET PLSCR1 KDM3A RBL2 CCL2 ATAD2 ING2 EBI3 XDH DAB2 RFXANK ARF1 ITGA11 ABL2 STK16 E2F2 PTPN11 CSF1R FOXO1 PHLPP2 SOCS7 TACSTD2 WNK1 BAD AGTR1 CTSB ERG NFE2L2 NDUFAF3 TOB1 ITGAV PTTG1IP NEO1 SP3 DYRK1A GNG13 TJP1 PAF1 ATP8A2 RFX1 PRCC RAP1GAP NR4A3 BCL3 CDH13 CTNNAL1 MMP3 VTN AJUBA SNAI2 GLI1 PAK1 TFEC RETN CEBPA E2F3 TSC22D1 CTNNB1 BAG6 SNTA1 SPRY2 UBA1 CCL5 INSR DNAH8 GLIS2 SHH GDF10 EZR NOS2 NRL USP2 EGR1 GTPBP4 PIWIL2 CCN2 FBXO31 ZNF451 MAP2K1 STX2 CINP ITGB3 XBP1 IRF4 RRP1B FOSB FOSL1 NME1 CALCOCO1 CIITA FBXO4 CLDN2 BRD2 CYP19A1 HDGF VEGFA CCN4 IRS1 MTA1 CDC25B IGFBP7 ERBB2 EIF4H MMP2 NRF1 RBL1 MTCH2 TLCD3A XIAP VENTX NDUFAB1 SLC6A2 CNP VCAM1 PTPRF NPC1 PPP1R1B RPRD1B EBF1 DICER1 TXNIP PRKG1 SNCA BRAF CDKN1A PLAU UBTF ERAP1 PRKCG FOXO4 ZFYVE16 BCLAF1 NASP VEGFD SPDEF PLAC1 RUNX2 MECOM EIF2B1 CLIP1 KCNJ12 GHRHR SIX3 CR1 PPARGC1B LEP HNF4A IQGAP1 TAPBP PES1 NLRP12 PLAT RBBP8 PGR FGFR4 TSC2 TEX11 TNFSF10 CCNDBP1 CYP2C9 ADARB1 YBX3 RICTOR VLDLR TGFBR2 PRSS3 AP1M1 KHDRBS1 PDCL RUVBL2 STC1 ILKAP NET1 CD226 ITGB1 RPS6KB2 PTPN2 PTK2 HRAS EHF CHFR MCL1 TCF7L2 MAP4K4 MSH2 TMEM8B VHL PXN OGA OGT JUNB MCF2L IKBKE NOP58 CAPNS1 FGF2 WNT1 PDPK1 SYVN1 DAXX THRAP3 HOXB13 KLHL2 SKP2 SNRK OCLN FOS RPS6KB1 ARAF ILK SOCS3 ENTPD2 CD40 PCM1 PLAUR GDF15 SLC18A2 NUP107 OSM SAV1 KDM4A F2 MAP2K2 TGFB1 TFF2 NCK1 FLOT1 NGF CRP EGR3 ORM1 SNW1 DAPK3 IRS2 NDUFV1 RHEB E2F4 ADRA2B LEPR SPARC SUB1 STRAP TNFSF11 CD40LG ACP1 BARD1 SEPTIN9 MLH1 SERTAD1 RAC3 MYC IL27 RALGDS MYH10 E2F1 KMT2D RB1CC1 ZIC1 RBM14 WT1 SP2 CYP3A4 CSNK1E TAP1 PSMD10 PDX1 DCN PDE3A CEL NUAK1 ECT2 CDKN1B GNG7 EIF3I NHERF2 BGN SRPK2 CLTC EGF HOXD10 SMARCC2 DDX3X SAA1 KLF8 COL4A3 ZMIZ1 FGF19 TFPI2 PTPRU TOB2 CDC27 MLYCD CCN1 CD44 CDH16 DLX1 IDE EPAS1 EGFR FOXK2 YWHAB RNF111 NEDD4 IFNG WNT5B PSMD14 TRPC1 BCAR3 PTGDS ITGA5 MRAS CCNA2 CASP14 ATF6 TIMP4 BRCA2 KLF4 RAC1 MEOX2 PML MST1 SCGB3A2 CLCN5 HTT MYCN GSK3A PAX3 ZMIZ2 AKAP12 TNF

Column: 11064_2021_3348_MOESM3_ESM.xlsx-RIS24_upstream-Comparison_Risperidone_24h_vs_Control_24h
Caption: Supplementary file3 (XLSX 417 kb)
Genes (217): ELAVL1 FUBP1 TSC22D1 ENTPD2 RECQL4 EPO PSEN1 STK16 SP3 AP2A1 NET1 ACE2 PIAS4 NME1 KAT6A QKI SREBF1 TAOK2 RETN CEBPA CDH4 PDE3B NR1I2 CTNND1 TIA1 VEGFA SMARCA4 ACE MYLIP AK1 SART1 CXCL12 DLC1 SLC5A5 FN1 BCL11A MKNK1 PLCG1 MYRF SMURF2 ATF3 ZNF143 PRDM16 TGFB1 HLTF RLIM PCSK9 APP VLDLR CXCR2 FOXK2 SERPINH1 TFPI MAFF OSM FOXN2 PLCB1 COL18A1 LRPAP1 MYC HDGF PSMB5 IL2 ITGB3 TIAL1 NR3C1 EHF RECQL LSS NFYB MAFK CEBPB TSG101 UGT8 GIPC1 NELFB BRCA2 HBB ORC2 HNRNPD DYNLRB1 ITGAV ERBIN ZNF451 BCKDK PLN USP2 P4HA1 PML KLF7 SERPINA3 LRRC4 H3C14 HNRNPC EIF3I CNPY2 LDLR EGF FOXG1 IL1A AGTR1 ADAM12 SNW1 DUSP6 IFNG NF2 KLF1 PTBP1 DLX1 ANGPT2 DMRT1 EPHB1 PDZK1IP1 AGT MYCN ATP1A1 GDF10 TNF APCS SLC2A1 INSR DLX4 RPN2 BRCA1 EPAS1 GABBR2 NR1H3 HNRNPAB KLF3 CKAP5 PSMA1 PIAS2 DNMT1 ACVR1B P2RY2 GNA12 FOXD1 WNK1 MAP2K3 ELK3 BRD2 NSD3 RICTOR TP53 CSNK1E HGF KLF10 ATP5F1A SIN3A PTEN GSK3A TFE3 CDKN2B FLCN HTT FGF21 PRCC AIFM1 KRAS KHSRP PAPOLA USF2 CEBPG ENTPD1 ZMIZ1 BAG6 PPARD ATP7B RB1CC1 FOS XPA LCP2 PPBP RNF111 TGFBR3 SCUBE3 TGFA SH3KBP1 ZFPM1 LPA MBTPS1 ZNF496 CCL1 PRDM1 HNF1A NFE2L2 CYBA MAP3K1 MAPT H4C16 KDM3A ING2 P4HB SPARC BBC3 PAWR ESR1 SP2 MMP3 ITGA3 BDNF MYH10 USF1 NR3C2 MIGA2 STRAP PPARA ZFYVE16 EPHA2 FTH1 JMJD6 DGAT1 CD5 JUP GH1 PITPNA LMF1
